Paper: PMC9598806
Source: Rummagene, which extracts columns of genes from supplementary tables. Genes are given as human symbols even where the study used another organism, and not in the table's order.

Column: antioxidants-11-01951.nxml--Gene_Name
Caption: key DEGs known functions related to these pathways are listed in Table 4 and **Table 5**  The top 10 DEGs with known functions contained in oxidative phosphorylation pathwayNDUFV1NDUFB5NDUFA2NDUFA6NDUFB3COX5ACOX5BCOX7ACOX7BATP5MF
Genes (10): RPLP2, RPL32, MRPS11, RPL8, NHP2, MRPL23, RPL27A, RPL22L1, RPL35A, RPL30

Column: antioxidants-11-01951.nxml--Gene_Symbol
Genes (10): NDUFB5, COX7B, NDUFV1, COX5B, COX7A1, NDUFA6, ATP5MF, NDUFB3, COX5A, NDUFA2
